Gene lists read by software from the paper's tables and supplementary files (Rummagene). Names were converted to human gene symbols, whatever the organism studied; row order is not kept.

Genes (18): SIRT3 SIRT6 HDAC8 HDAC6 HDAC10 SIRT1 HDAC3 SIRT7 HDAC9 HDAC11 SIRT4 HDAC1 HDAC7 HDAC2 SIRT2 SIRT5 HDAC4 HDAC5
Column: fcell-08-576946.nxml--HDACs
Caption: Here, we recapitulate the detailed distributions of all 18 HDACs in **Table 2**  Some phenotypes observed after some manipulations of HDACs in different modelsHDAC1HDAC2HDAC3HDAC8HDAC4HDAC5HDAC7HDAC9HDAC6HDAC10SIRT1SIRT2SIRT3SIRT4SIRT5SIRT6SIRT7HDAC11

Paper: PMC7552186
